Paper: PMC10046458
Gene lists read by software from the paper's tables and supplementary files (Rummagene). Names were converted to human gene symbols, whatever the organism studied; row order is not kept.

Column: biomedicines-11-00908.nxml--Genes
Caption: 126 AF-associated loci at genome-wide significance (p < 1 × 10−8) (Figure 6 and **Table 4**)  Novel loci in GWAS analysis of AFNBPF3PDE4DIPLOC101929703NR5A2SYT14EIPR1NLRC4ANKRD36CUSP37UGT1A8MAP4GSK3BLINC01565CPNE4TBL1XR1MUC4ZNF141non-codingUGT2B15UGT2B7SKP2IL4ADAMTS2MUC21HLA-BTNXBCUL7GSTA1TULP4IGF2BP3CYP3A5MUC3AMUC12KMT2ELAMB1CFTRKMT2CRP1RIDAARHGAP39SLC28A3LOC105376205CYP2C19CYP2C9MUC6BTBD10OR9G1PDE3ATDGHS6ST3AP1G2LINC01599NRXN3LOC100288637SORD2PALDH1A2AQP9GOLGA2P11SLC24A1ABCC1SH2B1ABCC12ZCCHC14-DTANKRD11MAP2K3KCNJ12UNC13DANKRD20A5POSBPL1ACYP4F12CYP4F2MED26CHST8CYP2S1RELBCCDC9SULT2B1SIGLEC11ZNF350CACNG8LINC01733FRG1BPZHX3SNAI1DIP2A
Genes (74): ADRA2A ADRB1 AGT AGTR1 AKT1 AR ATP1A1 BACE2 BCL2L1 BIRC5 CA2 CACNB1 CAV1 CCNA2 CCNB1 CDK1 CDK4 CDKN1A CHRM2 COL1A1 COL3A1 CREB1 CRP CTSD CYP2B6 DIO1 DRD2 EGR1 ERBB2 ERBB3 ESR2 F2R GABRA1 GRIN2D GRM1 GSTM2 HK2 HSPA5 HTR1B IGF1R IGF2 INSR KCNH2 KCNK17 LTF MAOA MAPK1 MAPT MMP9 NCOA1 NFE2L2 NR3C1 OPRM1 PDE3A PLA2G4A PLG PON1 PTEN PTGS1 PTGS2 PYGM RUNX1T1 RXRA SCN10A SCN3A SCN5A SCN8A SERPIND1 SERPINE1 SPP1 TGFB1 TOP2A TP53 TRDN

Column: biomedicines-11-00908.nxml--Gene
Genes (73): ABCC1 ABCC12 ADAMTS2 ALDH1A2 ANKRD11 ANKRD36C AP1G2 AQP9 ARHGAP39 BTBD10 CACNG8 CCDC9 CFTR CHST8 CPNE4 CUL7 CYP2C19 CYP2C9 CYP2S1 CYP3A5 CYP4F12 CYP4F2 DIP2A EIPR1 GSK3B GSTA1 HLA-B HS6ST3 IGF2BP3 IL4 KCNJ12 KMT2C KMT2E LAMB1 MAP2K3 MAP4 MED26 MUC12 MUC21 MUC3A MUC4 MUC6 NBPF3 NLRC4 NR5A2 NRXN3 OR9G1 OSBPL1A PDE3A PDE4DIP RELB RIDA RP1 SH2B1 SIGLEC11 SKP2 SLC24A1 SLC28A3 SNAI1 SULT2B1 SYT14 TBL1XR1 TDG TNXB TULP4 UGT1A8 UGT2B15 UGT2B7 UNC13D USP37 ZHX3 ZNF141 ZNF350
